Gene lists read by software from the paper's tables and supplementary files (Rummagene). Names were converted to human gene symbols, whatever the organism studied; row order is not kept.

Genes (21): BDKRB1 CSTA CXCL14 CYP2C8 DES EMID1 FBXL22 FMO2 FMO3 GINS1 HOXA7 IGF2 INSL3 LYVE1 MCF2L MFAP5 PLCD1 SAA1 SIX1 UBE2QL1 ZNF611
Column: oncotarget-07-14207.nxml--GeneSymbol
Caption: Of ∼9,000 expressed genes in both stage 1 and stage 3 aGCT, we identified **2**  Differentially expressed genesCXCL14MFAP5SIX1HOXA11-ASIGF2SAA1BDKRB1FMO3HOXA7FMO2CYP2C8SLC14A2-AS1Clone– BU567832GINS1MCF2LZNF611PLCD1FBXL22EMID1LYVE1CSTAUBE2QL1DESINSL3

Paper: PMC4924709
